Paper: PMC11106694
Gene lists read by software from the paper's tables and supplementary files (Rummagene). Names were converted to human gene symbols, whatever the organism studied; row order is not kept.

Column: mmr-30-01-13239.nxml-Table_II-Gene_symbol
Genes (47): LY6G6D, MUC22, EGFL8, MICA, HLA-DPA1, ZBTB12, BAG6, MAS1L, CCHCR1, OR10C1, DDR1, FKBPL, VARS1, ZSCAN26, OR2H1, PSORS1C1, C6orf15, HLA-G, OR14J1, UBD, ZKSCAN4, VARS2, POM121L2, MUCL3, PGBD1, CDSN, OR2I1, DXO, OR5V1, HSPA1L, HFE, OR12D1, OR2J3, SFTA2, HLA-F, MDC1, PPT2, H4C7, OR11A1, PRRC2A, HLA-E, PRR3, TNXB, PSORS1C2, MICB, POU5F1, H2AC15

Column: Supplementary_Data1.xlsx-Supplementary_Table_S1-Unnamed_10
Genes (143): AIF1, ZNF165, HLA-F, C2, H2BC5, PPP1R11, NEU1, PSMB9, SFTA2, ANXA6, FLOT1, ZKSCAN3, HLA-A, HLA-C, ATAT1, ZKSCAN4, LY6G6D, HLA-DOB, TRIM15, ZSCAN12, LY6G5B, GPX6, HLA-B, SCAND3, TRIM27, GTF2H4, HFE, TCF19, RNF39, IL12B, FAP, HLA-DRB1, PRRC2A, OR11A1, PRRT1, PSORS1C1, VWA7, BTN2A1, MAS1L, H2AC15, OR2J2, HLA-DQB2, OR2H1, DHX16, CFB, CDSN, MOG, PBX2, AGER, MPIG6B, OR2H2, TNF, H4C6, UBLCP1, LY6G5C, NCR3, EHMT2, LOC105375012, HLA-G, BAG6, SLC44A4, TNXB, ZBTB12, TNIP1, POLR1H, HLA-DQA1, MICA, SKIC2, FKBPL, PGBD1, H4C11, NRM, TRIM31, DDR1, HSPA1L, MRPS18B, ZSCAN26, BRD2, GNL1, ZSCAN9, PRR3, DXO, NELFE, MCCD1, ZNF184, ZNF391, TAP2, PRSS16, GABBR1, TRIM10, NOTCH4, HLA-DMB, OR2I1, UBD, PSORS1C2, C6orf15, VARS1, OR14J1, MUCL3, MDC1, CARMIL1, HLA-E, LSM2, OR2J3, TRIM40, ABHD16A, BTNL2, CCHCR1, MUC22, TRIM26, OR12D1, PPT2, TAP1, VARS2, LST1, ZSCAN31, ATF6B, MICB, ZNF322, BTN3A2, ABCF1, OR5V1, GPX5, H4C7, OR10C1, H4C4, KIF1A, ZSCAN23, HLA-DPA1, POM121L2, PPP1R10, ZFP57, EGFL8, TUBB, DDAH2, MUC21, AGPAT1, OR2J1, H4C5, HLA-DQA2, POU5F1, HLA-DQB1, C6orf136
